Paper: PMC8631434
Gene lists read by software from the paper's tables and supplementary files (Rummagene). Names were converted to human gene symbols, whatever the organism studied; row order is not kept.

Column: Table1.XLSX-Table_S1-Unnamed_1
Caption: Click here for additional data file
Genes (26): ADAR, ADARB1, ADARB2, CFI, CLP1, CPSF1, CPSF2, CPSF3, CPSF4, CSTF1, CSTF2, CSTF3, METTL14, METTL3, NUDT21, PABPN1, PCF11, RBM15, RBM15B, TRMT10C, TRMT6, TRMT61A, TRMT61B, VIRMA, WTAP, ZC3H13

Column: Table3.XLSX-Table_S3-Table_S3_Difference_of_miRNAs_and_miRNAs-DEGs_target_pathways_between_WM_Score-high_and_WM_Score-low_in_TCGA_COAD_READ_cohort
Caption: Click here for additional data file
Genes (240): ABI2, ACVR1B, ACVR1C, AHR, AJUBA, AKT1, APC, ARHGEF7, ATF6B, ATG13, ATG14, ATG7, ATXN3, BAG2, BAMBI, BCL11B, BCL2L11, BCL6, BECN1, BMPR2, BUB3, CACNG4, CAMK2G, CCND1, CCND2, CDC14A, CDC23, CDC25A, CDC27, CDC6, CDK2, CFL2, CHRM3, COL1A1, COL4A2, COL4A4, COL9A1, CPEB1, CPEB2, CPEB3, CPEB4, CREB5, CRK, CRTC2, CRYAA, CSNK1A1, CTNNA3, CUL3, DAPK2, DERL2, DIAPH2, DKK1, DLG4, DNAJA2, DNAJB1, DPYSL5, DUSP2, E2F1, E2F2, E2F3, E2F5, EFNB2, EGFR, EIF2S1, ELK4, EPHA2, EPHA5, EPHA7, ERBB4, ERP29, ESR1, ETV1, ETV5, FGF10, FGF16, FGF19, FGF9, FLI1, FLT1, FOXO3, FOXP1, FRS2, FZD3, FZD6, GAB2, GNB5, GPR161, HDAC1, HDAC4, HIPK3, HSPA2, HSPA4L, IGF2BP1, INHBA, INHBB, IRAK2, IRF9, ITGA2, ITGB3, ITGB4, ITGB8, KAT2B, KAT6A, KDM6A, KLF3, KMT2A, KMT2D, LAMA3, LAMP2, LAMTOR3, LATS2, LDB1, LEF1, LEFTY1, LEFTY2, LGR4, LIF, LIN52, LPAR3, LRRC4C, MAML1, MAN1A1, MAP3K1, MAP3K11, MAP3K2, MARCKS, MCL1, MCM3, MEF2C, MKNK2, MMP16, MSH3, MTMR3, MTMR4, MYCN, MYLK, NCOA3, NKX3-1, NR4A3, NTN4, ONECUT1, PAK2, PAK3, PALS1, PBX1, PBX3, PCGF5, PDCD4, PFN2, PHLPP2, PIK3R3, PIP4K2A, PIP4K2B, PKMYT1, PKN2, PLXNA1, PLXNC1, POLK, PPP3R1, PRDM4, PRKACB, PSEN1, PTEN, RAB33B, RAB8A, RAD23B, RALGDS, RAPGEF2, RB1CC1, RBL1, RDX, RECK, RELA, REST, RGMA, RGMB, ROCK1, ROCK2, RPS6KA1, RPS6KA2, RPS6KA3, RPS6KA5, RPS6KA6, RRAGD, RUNX1, RUNX2, RYK, SAR1B, SDC1, SDC2, SEC23A, SEC62, SHH, SKP1, SLC7A1, SLK, SMAD2, SMAD7, SMARCC2, SOX2, SOX4, SPOP, SPOPL, SQSTM1, STAT3, SUFU, TAOK1, TAOK2, TCF7L1, TEAD1, TFAP4, TGFB2, TGFBR2, TIAM1, TIMP3, TLE4, TLR4, TLX1, TNR, TP53INP2, TP73, TRIM71, UBE2G1, UBE2J1, UBE3A, ULK1, UVRAG, VEGFA, VMP1, WEE1, WFS1, WNT9A, WNT9B, XIAP, YOD1, YWHAZ, ZFHX3, ZFP36L2, ZFPM2, ZNRF3
